Paper: PMC12707143
Source: Rummagene, which extracts columns of genes from supplementary tables. Genes are given as human symbols even where the study used another organism, and not in the table's order.

Column: iai.00398-25-s0008.docx-0-Cell_marker
Genes (7): CD8A, CD27, SELL, PTPRC, CD44, CD4, CD19
